Paper: PMC10797253
Source: Rummagene, which extracts columns of genes from supplementary tables. Genes are given as human symbols even where the study used another organism, and not in the table's order.

Column: JSP2-7-e1315-s001.pdf-1-Gene
Genes (17): CEBPA CEBPD EGR1 FGF18 FGFR3 FOXF1 GAPDH GDF10 MRPL19 NR4A1 PPARG PRG4 RUNX2 SCX SOX8 SOX9 SP1
